Paper: PMC10882882
Source: Rummagene, which extracts columns of genes from supplementary tables. Genes are given as human symbols even where the study used another organism, and not in the table's order.

Column: 40164_2024_476_MOESM14_ESM.txt--ALL
Genes (662): SERPIND1, LAMA5, LGALS9B, FREM2, ANXA13, PLXNA4, MMP8, S100A7, ITIH4, MEPE, SPOCK3, EMILIN3, FGF1, C1QTNF3, EPYC, POSTN, MMP11, FGF14, SPARC, CCBE1, ELFN2, ADAMTS16, S100A13, HCFC1, GPC2, COL1A2, SERPINB8, TNC, DCN, CLEC3B, SEMA3D, SERPINA7, MASP1, TNFSF12, C17orf58, INHBC, KY, LOXL1, SEMA4D, KERA, LEFTY1, COL4A5, MMP13, CTF1, WNT11, LGALS8, LGALS7, ELANE, MUC1, FBN1, PPBP, TGM1, LRG1, EGF, TPO, SEMA6B, SCUBE2, S100A6, MEGF10, MMP14, INHBE, SULF2, PF4, CTSV, ANXA2, CTSZ, MMP25, ADAMTSL4, LGALS16, LTBP2, S100A1, LGALS12, ECM1, LGI1, LAMA4, EGFL6, IGFALS, SLIT3, CPN2, SERPINB7, MMP21, CST1, HPX, NGLY1, LGI2, MEGF8, C1QA, CHRD, LAMA2, OVGP1, PXDNL, GDF3, WNT6, MATN2, SLIT2, VWA1, NTNG1, MUC6, MUC5B, IFNA2, SEMA3C, MXRA5, LAMC3, MUC5AC, BMPER, FGL1, HTRA4, PIK3IP1, SERPINB10, CD109, MFAP2, SEMA3B, PDGFB, BMP3, TNN, COL27A1, VWF, COL4A1, VWA5B2, SERPINB5, IGSF10, F12, FLG2, COL19A1, TGFBI, HTRA3, EDIL3, CXCL8, FBN3, DMBT1, COL14A1, PZP, PRG3, ADAMTSL3, FBLN1, HAPLN3, IL17B, ASPN, THBS4, RSPO1, ADAMTS8, DPT, SERPINB3, THBS3, COL4A4, CST6, INHA, ADAM21, LAMB4, PCSK5, OPTC, REG4, PAPPA, ST14, CCN2, COL12A1, ADAM10, TGM5, SMOC2, AEBP1, C1QTNF5, CXCL14, AGT, PLXND1, NRTN, LOXL2, GAS6, S100A10, ANXA1, IL1RN, SHH, FRZB, IL17D, COL23A1, EGFL7, CTSB, MMP1, PLAU, NGF, SERPINA6, C1QL4, ADAM9, SCUBE3, ANGPTL3, SFTPC, ITIH5, DMP1, SERPINA10, FGFBP3, SERPINF2, ITIH2, HCFC2, VWCE, NID2, C1QTNF9, AGRN, SFRP4, VEGFC, NYX, SERPINC1, P4HA2, CRLF3, ISM2, PLXNB2, VWA3B, THSD4, OIT3, COL11A2, WNT2, FN1, MGP, CBLN2, OMD, SDC3, ANXA10, HABP2, FGF2, CNTF, SPP1, IGFBP5, FNDC8, SERPINE1, CLC, THBS1, SULF1, ANXA6, WNT9A, CLEC12B, SDC2, ANXA7, GPC1, OSM, COL17A1, COL11A1, FREM3, COL6A1, COL1A1, SBSPON, HTRA1, HPSE2, WNT7B, MMRN1, PRSS1, REG1B, TNFSF13B, SEMA3G, WNT2B, MMP7, BRINP3, CSPG4, LMAN1, CTSG, MMP15, PDGFC, HRG, LOXL3, FAM20B, TNXB, CRISPLD1, PCOLCE2, FBLN5, ANGPT4, C1QL2, MDK, FST, LTBP1, HMCN1, OTOL1, CTSH, COL20A1, PRSS12, SERPINA9, SEMA4A, PLAT, COL25A1, ADAM7, SVEP1, CCL14, TGFB2, ADAM30, MUC12, SMOC1, SPON1, SFRP2, COL8A1, LGALS1, A2ML1, CCL21, S100A14, CHRDL1, A2M, GDNF, IL10, LMAN1L, SNED1, COLEC12, MUC2, ANXA11, CSTB, PRSS2, MEP1A, ITIH6, S100B, COLEC11, FSTL1, MUC17, RELN, BMP1, SPON2, CXCL13, ANXA4, IL16, ANGPT1, TIMP2, COL2A1, PCOLCE, IMPG2, MFAP1, COL9A3, PDGFA, SERPINA3, FREM1, MFAP4, HGF, LAMB1, LIF, EMID1, ADAMTS15, COL9A2, EMILIN1, ADAM17, PAPLN, WNT1, ANXA5, TMPRSS15, PODN, CSTA, TGM3, LTBP3, ADAMDEC1, FLG, NRG2, CST3, ADAM12, COL3A1, PCSK6, COL4A3, COL24A1, EGLN1, COLQ, CTHRC1, CLEC18B, PLOD2, CTSS, HAPLN1, TECTB, TIMP3, LGI4, C1QTNF7, VIT, PLXNC1, CTSA, PLXNB3, MMP12, CBLN4, ADAMTSL2, ABI3BP, PLG, EFEMP2, TSKU, LTBP4, ADAMTS1, COL6A2, ELN, EMILIN2, COL15A1, MMRN2, COL6A6, MFGE8, COL4A2, CRLF1, TSPEAR, TGM6, CLEC11A, SRGN, ADAMTSL1, MUC7, SERPINA5, PDGFD, F7, TNFSF9, S100A11, IL6, CLEC4E, COL4A6, COL13A1, FCN2, MUC16, NCAN, SEMA3A, TINAGL1, TCHH, S100A8, LAMC1, CXCL2, ANXA3, PLXNA2, MMP2, PRG4, ADAMTS9, CXCL12, ADAM23, TIMP1, COL18A1, LPA, SCUBE1, THBS2, S100A9, COL7A1, CLEC12A, SERPINB12, IGFBP7, COL22A1, MEGF6, TNR, WFIKKN1, CXCL1, GREM1, MSTN, P4HA1, COL9A1, FMOD, SERPINH1, TNFSF13, CRELD2, NRG1, ANGPTL6, CTSF, ADAMTS2, P3H1, CPAMD8, FSTL3, MST1, CHADL, S100A12, INTS14, PAPPA2, FGF23, VWA5B1, SERPINB6, FRAS1, HYAL2, F13A1, ITLN2, CRELD1, TLL1, ADAMTS18, FCN3, S100A4, SERPINA4, FGG, LGALS4, CILP, AMBP, CCN5, SERPINA1, SERPING1, NRG3, TGM4, COL6A5, ADAMTS4, PXDN, COL28A1, SLIT1, MBL2, WNT10B, CCL18, MUC19, ADAMTS12, LUM, ECM2, IGF2, F9, MMP16, C1QC, OTOG, CCN1, OGFOD2, FBLN2, SLPI, ADAM22, FBLN7, FGFBP2, PRG2, TGFB3, IL34, COMP, CCL5, LOXL4, PLXNA1, WNT10A, COL5A1, FNDC1, CXCL6, LAMC2, SDC1, ADIPOQ, DSPP, GDF10, COCH, TGM7, LAMB3, COL26A1, HSPG2, SERPINB1, LAMA1, WNT5B, PLOD3, MASP2, CXCL5, LAMA3, CCL22, TNFAIP6, NPNT, SERPINE2, PLXDC2, SRPX, ANGPTL4, MFAP5, COL16A1, MMP9, ITLN1, COL10A1, CRNN, CHAD, HMCN2, C1QTNF1, F13B, EGFL8, SEMA4B, CLEC1B, OGN, HAPLN4, MMP23B, PAMR1, MMP28, NTN3, REG3G, MMP24, COL8A2, TCHHL1, SDC4, CRIM1, COL5A3, SERPINB4, PLXNB1, MATN4, HRNR, IGFBP4, FGF18, S100A16, AMELX, KNG1, LEFTY2, SFRP1, ITIH3, ADAM8, EBI3, TINAG, COL21A1, ACAN, FCN1, ZP3, PF4V1, HGFAC, SEMA4C, ADAMTS14, TGFB1, CTSK, ANGPTL2, ADAMTS17, GDF6, CILP2, C1QB, SPARCL1, PRELP, EFEMP1, S100A3, SRPX2, SPOCK1, CCL19, GPC4, ADAMTS5, IGFBP6, BGN, VWA5A, NELL1, VCAN, MMP10, WNT5A, CTSL, ADAMTS7, ISM1, FGB, LGALS3, ESM1, SERPINA11, ITIH1, MUC13, SERPINF1, VWA3A, LAMB2, SERPINB9, NTN4, INS, FGL2, TNFSF11, CTSC, PLOD1, F2, INHBA, ADAM15, WNT8A, EYS, TGM2, ADAMTS19, VTN, IGFBP3, GH1, IL18, CCL24, ADAMTSL5, FGA, CHRDL2, GDF11, CXCL10, LGALS9, NID1, F10, COL5A2, NTNG2, S100P, PTN, FBN2, GDF15, LOX, RSPO3, CTSD, REG3A, VEGFA, NELL2, EREG, COL6A3, CLEC7A, IGFBP2, SERPINA12, GPC6, PRSS3, VWA2, EGFLAM, CRISPLD2, COLEC10
